Paper: PMC4823931 (part 5 of 6)
Gene lists read by software from the paper's tables and supplementary files (Rummagene). Names were converted to human gene symbols, whatever the organism studied; row order is not kept.

Column: cddis20161x3.xls-b-Gene_Symbol
Caption: Click here for additional data file
Genes (899): A1BG, ABCC3, ABCC9, ABHD10, ABHD17B, ABHD17C, ABHD2, ABL1, ABTB2, ACKR3, ACSL1, ACSL4, ACVR2B, ADAMTS3, ADAMTS4, ADAMTS9, ADARB1, ADGRA3, ADHFE1, ADRA2C, ADSS1, AGPAT4, AHCTF1, AHCYL2, AHI1, AIRIM, AKAP1, AKAP13, AKAP8L, AKR1C1, ALDH2, ALDH6A1, ALDH8A1, AMMECR1L, ANGEL1, ANGEL2, ANKRD10, ANKRD16, ANKRD42, ANKZF1, ANTXR1, AOC2, ARG2, ARHGAP24, ARHGAP6, ARHGEF19, ARHGEF26, ARL8B, ARMH4, ARNT, ARSG, ARSK, ASAH1, ATL2, ATOH8, ATP2A2, ATP6AP2, ATP6V0B, ATP6V1G1, ATPAF2, ATRN, ATXN7, AUH, AUP1, AVPI1, B4GALT3, BAMBI, BASP1, BBS2, BCL2L11, BCL6, BET1, BEX2, BMP2, BMP6, BPNT2, BRWD1, BSG, BTG1, BTG3, C14orf93, C15orf61, C17orf58, C1GALT1C1, C1orf115, C1orf21, C6orf136, C9orf72, CAB39L, CADM1, CALHM6, CAMKK1, CAMLG, CAMTA1, CAPN7, CAT, CBX7, CCDC117, CCDC170, CCDC68, CCDC69, CCNB1IP1, CCND2, CCNJ, CCNL1, CD1D, CD59, CD68, CD83, CDC16, CDC37L1, CDC42SE2, CDC50A, CDH11, CDKN1A, CDKN1B, CDKN1C, CDR2, CEBPA, CEBPB, CEBPD, CELSR2, CEP120, CEP350, CEP44, CEP57, CERS6, CERT1, CFAP36, CFH, CGA, CHGB, CHMP1B, CHST11, CHST7, CHSY1, CLCN5, CLDND1, CLN5, CLN8, CMIP, CNBP, CNNM3, CNOT6L, CNTN4, COA5, COASY, COCH, COMP, COQ10B, COX14, CPEB4, CPNE3, CPSF6, CPT1A, CRADD, CREB3L2, CREBRF, CREBZF, CREG1, CRELD1, CRISPLD2, CRLF1, CRTAP, CRTC3, CRY1, CRYAB, CRYL1, CSGALNACT1, CSGALNACT2, CSNK1A1, CSNK1E, CSNK2A2, CST2, CTH, CUX1, CWF19L2, CXCL8, CXCR4, CYP1B1, DCAF16, DCP1A, DCUN1D2, DDX24, DDX3Y, DENND4C, DENND5B, DEPP1, DEPTOR, DERL1, DGKE, DIPK2A, DLG5, DMXL1, DNAJB9, DNAJC1, DNAJC24, DNASE2, DNER, DPH2, DPP7, DR1, DRAM2, DUSP1, DUSP28, DUSP4, EAF2, EDNRA, EDNRB, EFEMP1, EGFR, EIF1AD, EIF1AX, EIF1AY, EIF2AK3, ELAVL1, EMC2, EMILIN2, EMP2, ENO3, EPYC, ERBIN, EREG, ERO1B, ERP44, ESRRA, ETNK1, EVA1C, FAM117B, FAM131A, FAM167A, FAM174A, FAM219B, FAM24B, FAM43A, FAM53B, FAM76A, FAM89A, FAS, FBN2, FBXO21, FBXO32, FBXO33, FBXO45, FBXW7, FEM1A, FGF7, FGF9, FHL1, FKBP11, FKBP7, FNBP4, FNDC3A, FOS, FOSL2, FOXF1, FOXL2, FOXO1, FOXQ1, FRAT2, FREM2, FRZB, FSTL3, FYN, FYRD1, FZD5, FZR1, GAB2, GABARAPL2, GAD1, GALK2, GALNT15, GATAD1, GCAT, GCHFR, GDE1, GDF15, GDPD1, GFPT1, GGT5, GID4, GIGYF2, GIT2, GK, GLCCI1, GLIS3, GLUL, GMCL1, GNAI1, GOLT1B, GORASP1, GPN3, GPNMB, GPR137B, GPR155, GPX3, GRAMD1A, GRIA4, GSE1, GTF2IRD1, GTPBP1, GUCA1B, GUSB, GZF1, H6PD, HAGH, HAND2, HAPLN3, HAUS3, HBP1, HDAC4, HDAC6, HECA, HERPUD2, HES6, HEY1, HIPK2, HIPK3, HK2, HLA-DPA1, HLA-E, HMGB1, HMGB3, HNRNPD, HNRNPDL, HNRNPR, HOMER1, HOXA5, HPD, HS6ST1, HSD11B1, HSF2, HSPBAP1, ID4, IDS, IER3IP1, IFI6, IFITM10, IFNGR1, IFRD1, IGFBP1, IGFBP2, IGFBP4, IGFBP7, IGIP, IKZF5, IL11, IL15, IL1B, IL1R1, IL20, IL33R, IMMP2L, ING1, INHBA, INSR, INTS10, IRAK2, IRF2BP2, IRS2, ITM2B, ITPR1, ITPRIP, JAG1, JARID2, JMY, JPH1, KAT8, KBTBD3, KBTBD6, KBTBD7, KCNE4, KCNJ14, KCNJ8, KCNK1, KCNK3, KDM7A, KDR, KDSR, KHNYN, KIAA0319L, KIF1B, KIF21A, KIZ, KLF15, KLF3, KLF4, KLF9, KLHL15, KLHL2, KLHL21, KLHL24, KLHL26, KLHL28, KRABD5, L3MBTL3, LAMA1, LAMP2, LARP1B, LATS2, LAYN, LEAP2, LEFTY1, LEFTY2, LEPR, LETMD1, LGMN, LIAS, LIMCH1, LIN52, LITAF, LMAN1, LNX2, LONRF2, LPCAT2, LRP4, LRP8, LRPAP1, LRRC23, LRRC58, LSAMP, LSMEM1, LTBP1, LYPD1, MAF, MAFB, MAFF, MAFG, MAFK, MAMLD1, MAN2A2, MANBA, MAOA, MAOB, MAP3K2, MAP3K4, MAP7, MAPK10, MASP1, MBD4, MCC, MCEE, MEF2D, MEGF9, METRNL, METTL25B, MFSD2A, MIA2, MIA3, MIF4GD, MKX, MLLT3, MLPH, MMD, MMP10, MMP12, MMP14, MOB3B, MOGS, MRPL34, MRPS25, MT1A, MT1F, MT1G, MT1M, MT1X, MTFR1, MXD1, MYLIP, MYO6, NANOS1, NAP1L1, NAXD, NCDN, NDUFS2, NEGR1, NEU1, NFIL3, NFKBIA, NFYB, NHLRC3, NIPA1, NOA1, NOAZFP, NPC1, NPC2, NPR1, NPTX1, NR2C2AP, NR4A1, NR4A2, NR4A3, NT5M, NUDT21, NUFIP2, OCEL1, OSBP, OSBPL2, OSGIN2, OSMR, OSR2, OSTM1, OTUD1, OTUD7B, OTULIN, OTULINL, OXNAD1, P3H2, P4HA3, P4HTM, PABPC4, PACC1, PAM, PANK1, PANK4, PAPPA, PARM1, PAWR, PAXBP1, PBX1, PC, PCID2, PCMTD1, PCSK1, PCSK5, PCYOX1L, PDCD6, PDE4B, PDE4D, PDGFRA, PDK4, PDXDC1, PENK, PER1, PERP, PEX39, PFKFB2, PGAP1, PGM2L1, PGM3, PGRMC1, PHC2, PHF10, PHKA1, PHYH, PI15, PID1, PIGL, PIGX, PIK3R1, PIM2, PIM3, PIP4P1, PITPNC1, PLA2G12A, PLA2G4A, PLAG1, PLAUR, PLCL1, PLD1, PLEKHA1, PLEKHA3, PLPP3, PLPP5, PLPPR4, PLSCR1, PMEPA1, PNISR, PNKD, POLR3E, POLRMT, PPARA, PPARGC1A, PPAT, PPIL6, PPM1A, PPP4R2, PPTC7, PRDM1, PRG2, PRKAB2, PRL, PROK1, PRP4K, PRPS2, PRRG1, PRUNE1, PRXL2A, PSTK, PTGFR, PTGS1, PTGS2, PTHLH, PTP4A1, PTPRG, PTPRM, PWWP3B, PXYLP1, PYCR2, QKI, RAB20, RAB21, RAB31, RAB33B, RAB38, RAB3A, RAD52, RASD1, RASL10B, RASL11B, RASSF4, RASSF8, RB1CC1, RBBP6, RBL2, RBM15, RBM33, RBP4, RBPMS, RCBTB1, RCC1, RCL1, REL, RELL1, RGCC, RGS16, RGS2, RGS5, RHEB, RHOB, RHOBTB2, RICTOR, RIMS2, RIPK2, RIPOR3, RNF113A, RNF13, RNF144A, RNF182, RNMT, RORA, RORB, RPAIN, RPL31, RPL32, RSBN1, RSPO3, RSRC2, SAFB2, SALL1, SAT1, SAT2, SAXO6, SC5D, SCAMP1, SCARA5, SCML1, SDC2, SDE2, SDHAF1, SDHAF4, SEC62, SECISBP2L, SELENOK, SERPINI1, SESN1, SESTD1, SF3B3, SGTB, SH3BGR, SH3BP5, SH3PXD2A, SIAH1, SIAH2, SIK1, SIK2, SIK3, SINHCAF, SIPA1L2, SIRT1, SIX4, SLC11A2, SLC16A6, SLC17A5, SLC19A2, SLC1A2, SLC22A17, SLC24A3, SLC25A19, SLC25A25, SLC25A33, SLC25A38, SLC26A6, SLC2A12, SLC2A13, SLC30A5, SLC31A1, SLC35A2, SLC37A3, SLC39A9, SLC3A2, SLC40A1, SLC41A1, SLC46A1, SLC47A1, SLC49A4, SLC6A6, SLC7A2, SLC7A8, SLCO2A1, SLK, SMCHD1, SMCO4, SMOX, SMPDL3A, SMU1, SMURF1, SNAP25, SNED1, SNRK, SNRPA1, SNTB1, SNX13, SNX16, SNX31, SOCS2, SOCS3, SORT1, SP4, SPAG4, SPICE1, SPIN3, SPOPL, SPSB3, SPTSSA, SPTY2D1, SRPRB, SRPX, SRSF11, SSBP3, SSR1, SST, ST3GAL5, STAT5A, STAT5B, STC1, STC2, STK17B, STK3, STX16, STXBP1, SULF2, SUMF2, SUSD6, SYNDIG1L, SYNGR2, SYVN1, TAB3, TAF3, TAF5, TBC1D15, TBC1D8, TBL1X, TBL2, TBX3, TCIM, TDP2, TDRP, TERF2IP, TESK2, TFAP2C, TFPI, TFPI2, TGDS, TGIF1, THADA, THAP3, THBS2, THEMIS2, THOC2, THUMPD1, TIMM8B, TIMP3, TIPARP, TLE3, TLE6, TLK1, TM9SF4, TMCC1, TMCO1, TMED4, TMEM120B, TMEM167B, TMEM178A, TMEM208, TMEM245, TMEM33, TMEM39A, TMEM41B, TMEM68, TMEM81, TMEM87A, TMEM8B, TMF1, TMTC1, TNFSF13B, TOM1, TPCN1, TPRA1, TREM1, TRIM23, TRIM4, TRIQK, TRPM3, TSC22D3, TSPAN12, TTC13, TTC14, TTC39C, TUBD1, TUBE1, TWIST1, TXNDC16, UBE2W, UBN2, UBR3, UFL1, UGGT2, UNC119B, UPF1, URB1, USP31, USP36, USP38, USP46, UST, UVRAG, VAMP4, VASH2, VCPKMT, VDR, VGLL4, VKORC1L1, VPS37A, WDR20, WDR75, WDR86, WEE1, WFDC1, WFS1, WHAMM, WIPF1, WIPI1, WLS, WNT1, WNT4, WT1, XYLT1, YIPF6, YME1L1, YPEL1, YPEL4, YRDC, YY1, ZBED1, ZBTB11, ZBTB16, ZBTB33, ZBTB38, ZC3H6, ZCCHC2, ZCCHC7, ZDHHC14, ZFYVE27, ZHX2, ZMIZ1, ZNF226, ZNF230, ZNF24, ZNF25, ZNF277, ZNF331, ZNF397, ZNF449, ZNF451, ZNF503, ZNF516, ZNF567, ZNF570, ZNF577, ZNF585A, ZNF672, ZNF805, ZNF836, ZNF880, ZRANB1, ZSWIM6, ZUP1, ZXDC

Column: cddis20161x3.xls-b-Ensembl
Caption: Click here for additional data file
Genes (857): A1BG, ABCC3, ABCC9, ABHD10, ABHD17B, ABHD17C, ABHD2, ABL1, ABTB2, ACKR3, ACSL1, ACSL4, ADAMTS3, ADAMTS4, ADAMTS9, ADARB1, ADGRA3, ADHFE1, ADRA2C, ADSS1, AGPAT4, AHCTF1, AHCYL2, AHI1, AIRIM, AKAP1, AKAP13, AKAP8L, AKR1C1, AKR1C2, ALDH2, ALDH6A1, ALDH8A1, ALKBH5, AMMECR1L, ANGEL1, ANGEL2, ANKRD10, ANKRD42, ANKZF1, ANTXR1, AOC2, ARG2, ARHGAP24, ARHGAP6, ARHGEF19, ARHGEF26, ARL8B, ARMH4, ARNT, ARSK, ATL2, ATOH8, ATP2A2, ATP6AP2, ATP6V0B, ATP6V1G1, ATRN, ATXN7, AUH, AVPI1, B4GALT3, B4GAT1, BAMBI, BASP1, BBS2, BCL2L11, BET1, BEX2, BMP2, BMP6, BPNT2, BRWD1, BSG, BTG1, BTG3, C14orf93, C15orf61, C1GALT1C1, C1orf115, C1orf21, C9orf72, CAB39L, CADM1, CALHM6, CAMKK1, CAMLG, CAMTA1, CAPN7, CAT, CBX7, CCDC117, CCDC170, CCDC68, CCDC69, CCNB1IP1, CCND2, CCNJ, CCNL1, CD1D, CD68, CD83, CDC16, CDC37L1, CDC42SE2, CDC50A, CDH11, CDKN1A, CDKN1B, CDKN1C, CDR2, CEBPB, CEBPD, CELSR2, CEP120, CEP350, CEP44, CERS6, CFAP36, CFH, CGA, CHGB, CHMP1B, CHST11, CHST7, CHSY1, CLCN5, CLDND1, CLN5, CLN8, CNOT6L, CNTN4, COA5, COASY, COCH, COMP, COQ10B, COX14, CPEB4, CPNE3, CPSF6, CPT1A, CRADD, CREB3L2, CREB5, CREBRF, CREBZF, CREG1, CRELD1, CRISPLD2, CRLF1, CRTC3, CRY1, CRYL1, CSGALNACT1, CSGALNACT2, CSNK1E, CSNK2A2, CST2, CTH, CWF19L2, CXCL8, CXCR4, CYP1B1, DCAF16, DCUN1D2, DDX24, DDX3Y, DENND4C, DENND5B, DEPP1, DEPTOR, DERL1, DGKE, DIPK2A, DLG5, DMXL1, DNAJB9, DNAJC1, DNASE2, DNER, DPH2, DPP7, DR1, DRAM2, DUSP1, DUSP28, DUSP4, EAF2, EDNRA, EDNRB, EFEMP1, EGFR, EIF1AD, EIF1AX, EIF1AY, EIF2AK3, EIF4A2, ELAVL1, ELMOD1, EMC2, EMILIN2, EMP2, ENO3, EPYC, ERBIN, EREG, ERO1B, ERP44, ESRRA, EVA1C, FAM117B, FAM131A, FAM167A, FAM174A, FAM219B, FAM24B, FAM43A, FAM53B, FAM89A, FAS, FBN2, FBXO21, FBXO32, FBXO33, FBXO45, FBXW7, FEM1A, FGF7, FGF9, FHL1, FKBP11, FKBP7, FNBP4, FNDC3A, FOS, FOSL2, FOXF1, FOXL2, FOXO1, FOXQ1, FRAT2, FREM2, FRZB, FSTL3, FYN, FYRD1, FZD5, FZR1, GAB2, GABARAPL2, GAD1, GALK2, GALNT15, GATAD1, GCAT, GCHFR, GDE1, GDF15, GDPD1, GFPT1, GGT5, GID4, GIGYF2, GIT2, GK, GLCCI1, GLIS3, GLUL, GMCL1, GNAI1, GNL3, GOLT1B, GORASP1, GPN3, GPNMB, GPR137B, GPR155, GPX3, GRAMD1A, GRIA4, GSE1, GUSB, GZF1, H6PD, HAGH, HAND2, HAPLN3, HAUS3, HBP1, HDAC4, HDAC6, HECA, HERPUD2, HES6, HEY1, HIPK2, HIPK3, HK2, HMGB3, HNRNPD, HNRNPDL, HNRNPR, HOMER1, HOXA5, HPD, HS2ST1, HS6ST1, HSD11B1, HSF2, HSPBAP1, ID4, IDS, IER3IP1, IFI6, IFITM10, IFNGR1, IFRD1, IGFBP1, IGFBP2, IGFBP4, IGIP, IKZF5, IL11, IL15, IL1B, IL1R1, IL20, IL33R, IMMP2L, ING1, INHBA, INSR, INTS10, IRAK2, IRF2BP2, IRS2, ITM2B, ITPR1, ITPRIP, JAG1, JARID2, JMY, JPH1, KAT8, KBTBD3, KBTBD6, KBTBD7, KCNE4, KCNJ14, KCNJ8, KCNK1, KCNK3, KDM7A, KDR, KDSR, KHNYN, KIAA0319L, KIF1B, KIF21A, KLF15, KLF3, KLF4, KLF9, KLHL15, KLHL2, KLHL21, KLHL26, KRABD5, L3MBTL3, LAMA1, LARP1B, LATS2, LAYN, LEAP2, LEFTY1, LEFTY2, LEPR, LETMD1, LGMN, LIAS, LIMCH1, LIN52, LITAF, LMAN1, LNX2, LONRF2, LPCAT2, LRP4, LRP8, LRPAP1, LRRC23, LRRC58, LSAMP, LSMEM1, LTBP1, LYPD1, MAF, MAFB, MAFF, MAFG, MAFK, MAMLD1, MAN2A2, MANBA, MAOA, MAOB, MAP3K2, MAP3K4, MAP7, MAPK10, MASP1, MBD4, MCC, MCEE, MEF2D, MEGF9, METRNL, METTL25B, MFSD2A, MIA2, MIA3, MIF4GD, MKX, MLLT3, MLPH, MMD, MMP10, MMP14, MOB3B, MOGS, MRPL34, MRPS25, MT1F, MT1G, MT1M, MTFR1, MXD1, MYLIP, MYO6, NANOS1, NAP1L1, NAXD, NCDN, NDUFS2, NEGR1, NFIL3, NFKBIA, NFYB, NHLRC3, NIPA1, NOA1, NOAZFP, NPC1, NPC2, NPR1, NPTX1, NR2C2AP, NR4A1, NR4A2, NR4A3, NT5M, NUDT21, NUDT4, NUFIP2, OCEL1, OSBP, OSBPL2, OSGIN2, OSMR, OSR2, OSTM1, OTUD1, OTULIN, OTULINL, OXNAD1, P3H2, P4HA3, P4HTM, PABPC4, PACC1, PAM, PANK1, PANK4, PAPPA, PARM1, PAWR, PBX1, PC, PCID2, PCMTD1, PCSK1, PCSK5, PCYOX1L, PDCD6, PDE4B, PDE4D, PDGFRA, PDK4, PDXDC1, PENK, PER1, PEX39, PFKFB2, PGAP1, PGM2L1, PGM3, PGRMC1, PHC2, PHF10, PHKA1, PHYH, PI15, PID1, PIGL, PIGX, PIK3R1, PIM2, PIM3, PIP4P1, PITPNC1, PLA2G12A, PLA2G4A, PLAG1, PLAUR, PLCL1, PLD1, PLEKHA1, PLEKHA3, PLIN2, PLPP3, PLPP5, PLPPR4, PLSCR1, PMEPA1, PNISR, PNKD, POLR3E, POLRMT, PPARA, PPARGC1A, PPAT, PPIL6, PPM1A, PPP4R2, PPTC7, PRDM1, PRKAB2, PRL, PROK1, PRP4K, PRPS2, PRRG1, PRUNE1, PRXL2A, PSTK, PTGFR, PTGS1, PTGS2, PTHLH, PTP4A1, PTPRG, PTPRM, PWWP3B, PXYLP1, PYCR2, QKI, RAB20, RAB21, RAB31, RAB33B, RAB38, RAB3A, RABGGTB, RAD52, RASD1, RASL11B, RASSF4, RASSF8, RB1CC1, RBAK, RBBP6, RBL2, RBM15, RBM33, RBP4, RBPMS, RCBTB1, RCC1, RCL1, REL, RGCC, RGS16, RGS2, RGS5, RHEB, RHOB, RHOBTB2, RICTOR, RIMS2, RIPK2, RIPOR3, RNF113A, RNF13, RNF144A, RNF182, RNMT, RORA, RORB, RPAIN, RPL31, RPL32, RPL37, RSBN1, RSPO3, RSRC2, SAFB2, SALL1, SAT1, SAT2, SAXO6, SCAMP1, SCARA5, SCML1, SDC2, SDCBP2, SDE2, SDHAF1, SDHAF4, SEC62, SECISBP2L, SELENOK, SERPINI1, SESN1, SESTD1, SGTB, SH3BGR, SH3BP5, SH3PXD2A, SIAH1, SIAH2, SIK1, SIK2, SIK3, SINHCAF, SIPA1L2, SIRT1, SIX4, SLC11A2, SLC17A5, SLC19A2, SLC1A2, SLC22A17, SLC24A3, SLC25A19, SLC25A25, SLC25A33, SLC25A38, SLC26A6, SLC2A12, SLC2A13, SLC30A5, SLC31A1, SLC35A2, SLC37A3, SLC39A9, SLC3A2, SLC40A1, SLC41A1, SLC47A1, SLC49A4, SLC6A6, SLC7A2, SLC7A8, SLCO2A1, SLK, SMCHD1, SMCO4, SMOX, SMPDL3A, SMU1, SMURF1, SNAP25, SNED1, SNRK, SNRPA1, SNTB1, SNX16, SNX31, SOCS2, SOCS3, SORT1, SP4, SPAG4, SPICE1, SPOPL, SPSB3, SPTSSA, SPTY2D1, SRPX, SRSF11, SSBP3, SSR1, SST, ST3GAL5, STAT5A, STAT5B, STC1, STC2, STK17B, STK3, STX16, STXBP1, SULF2, SUMF2, SUSD6, SYNDIG1L, SYNGR2, SYVN1, TAB3, TAF3, TAF5, TBC1D15, TBL1X, TBX3, TCIM, TDP2, TDRP, TERF2IP, TESK2, TFAP2C, TFPI, TFPI2, TGDS, TGIF1, THADA, THAP3, THBS2, THEMIS2, THOC2, THUMPD1, TIMM8B, TIMP3, TIPARP, TLE3, TLE6, TLK1, TM9SF4, TMCC1, TMED4, TMEM120B, TMEM167B, TMEM178A, TMEM183A, TMEM208, TMEM245, TMEM33, TMEM39A, TMEM41B, TMEM68, TMEM81, TMEM87A, TMEM8B, TMF1, TMTC1, TNFSF13B, TOM1, TPCN1, TPRA1, TREM1, TRIM23, TRIM4, TRIQK, TRPM3, TSC22D3, TSPAN12, TTC13, TTC14, TTC39C, TUBD1, TUBE1, TWIST1, TXNDC16, UBE2W, UBN2, UBR3, UFL1, UGGT2, UNC119B, UPF1, UQCRH, URB1, USP31, USP38, USP46, UST, VAMP4, VASH2, VCF2, VCPKMT, VDR, VGLL4, VKORC1L1, VPS37A, WDR20, WDR75, WDR86, WEE1, WFDC1, WFS1, WHAMM, WIPF1, WIPI1, WLS, WNT4, WT1, XYLT1, YIPF6, YME1L1, YPEL1, YPEL4, YRDC, YY1, ZBED1, ZBTB11, ZBTB16, ZBTB33, ZBTB38, ZC3H6, ZCCHC2, ZCCHC7, ZDHHC14, ZFYVE27, ZHX2, ZMIZ1, ZNF226, ZNF230, ZNF24, ZNF25, ZNF277, ZNF331, ZNF397, ZNF449, ZNF451, ZNF503, ZNF516, ZNF567, ZNF570, ZNF577, ZNF585A, ZNF672, ZNF805, ZNF836, ZNF880, ZRANB1, ZSWIM6, ZUP1

Column: cddis20161x3.xls-c-Gene_Symbol
Caption: Click here for additional data file
Genes (1114): AAMDC, ABCA8, ABLIM1, ABRAXAS1, ACACA, ACAT2, ACCS, ACOT7, ACSL5, ACTA2, ACTG1, ACTG2, ACTN1, ACTN4, ACTR10, ACTR2, ACTR3, ACTRT3, ADAM19, ADAM33, ADAMTS12, ADCY7, ADD1, ADD3, ADSL, AFAP1L1, AFF3, AGA, AGL, AGO1, AGPS, AHNAK, AHNAK2, AJUBA, AK1, AK2, AKT2, ALDH1B1, ALG13, ALG14, ALPK2, AMOT, ANAPC7, ANKMY2, ANKRD13A, ANKRD35, ANO4, ANP32A, ANPEP, ANXA1, ANXA11, ANXA2, ANXA3, ANXA6, AP1S1, AP2B1, AP2S1, APC, APH1A, APLF, APOBEC3F, APOBEC3G, APOL2, APOL6, APPL2, ARF3, ARHGAP18, ARHGAP22, ARHGAP23, ARHGDIB, ARHGEF2, ARHGEF28, ARID5B, ARNT2, ARPC1B, ARPC2, ARPC4, ARPC5, ARRB1, ARSJ, ASAP2, ASB1, ASL, ATF5, ATF7IP, ATG10, ATG7, ATL3, ATP2C1, ATP8B1, ATP9A, ATPSCKMT, B3GALNT1, B3GALT2, B3GLCT, B9D1, BABAM2, BAIAP2L1, BCAP29, BCAT1, BCKDHB, BCKDK, BCL7C, BCLAF3, BDKRB1, BEND6, BID, BLOC1S1, BLVRA, BNC1, BNC2, BOK, BORCS7, BORCS8, BPHL, BRCC3, BST1, BTBD10, BTN2A2, BTN3A3, C12orf75, C1orf54, C3orf38, C4orf33, C5orf24, C8orf58, CABLES2, CACNA1A, CACYBP, CALD1, CALHM2, CAND2, CAP1, CAP2, CAPG, CAPN1, CAPN2, CAPNS1, CARD6, CARD9, CARHSP1, CASD1, CASP8, CAV1, CAV2, CAVIN1, CAVIN3, CBR3, CCBE1, CCDC102A, CCDC167, CCDC50, CCDC71, CCDC8, CCDC80, CCDC81, CCDC88A, CCDC90B, CCDC92, CCL2, CCL7, CCNYL1, CD109, CD200, CDC42, CDC42BPA, CDC42EP3, CDC42EP4, CDC42EP5, CDCA7, CDCA7L, CDK6, CDKN2A, CDKN2B, CDS2, CEP112, CEP15, CEP41, CEP78, CEP89, CERKL, CES2, CFAP300, CFI, CFL2, CHEK1, CHML, CHMP1A, CHMP6, CHN1, CKB, CLDN1, CLDN11, CLHC1, CLIC1, CLIC3, CLIC4, CLTC, CMTM3, CNN2, CNN3, CNPY4, CNTN3, COA6, COL11A1, COL1A1, COL3A1, COL5A2, COMMD1, COMMD4, COMMD7, COMMD8, COMMD9, COPG2, COPS6, COPZ2, COQ3, CORIN, CORO1C, CORO2B, COTL1, COX20, CPA4, CPPED1, CREB3L1, CRIP1, CRLF3, CRYZ, CRYZL1, CSTPP1, CTDSPL, CTHRC1, CTNNBIP1, CTSZ, CTTN, CTTNBP2NL, CUEDC1, CXCL12, CYB5R2, CYRIB, DAPK3, DARS2, DBI, DBN1, DBNL, DCAF6, DCTPP1, DDAH1, DDAH2, DDHD2, DDX60, DDX60L, DENND1B, DENND2B, DENR, DERA, DESI1, DFFA, DGKZ, DHCR24, DHCR7, DHRS1, DHRS12, DHX9, DIAPH1, DIAPH3, DIO2, DLC1, DLD, DLG1, DLG3, DMAP1, DNAJB1, DNAJC15, DNAJC17, DNAJC18, DNAJC30, DNAJC7, DNALI1, DOCK10, DOCK7, DOP1B, DPYSL2, DPYSL3, DRAM1, DRAP1, DROSHA, DTD1, DTD2, DTNBP1, DTX3L, DUSP14, DYNC2I2, DYNLL1, DYNLT2B, DYRK2, DZIP3, ECD, ECHDC2, ECHS1, EDA2R, EEF1AKMT2, EEIG2, EFCAB11, EFHD2, EFNB2, EGF, EGR1, EHBP1L1, EHD1, EHD2, EHD3, EHD4, EIF2S3, EIF5, EIF6, EIPR1, ELOVL1, ELOVL6, ELP5, EMC8, EML1, EML4, EMP3, ENAH, ENC1, EPG5, EPHA4, EPPK1, EPS8L2, ERAP1, ERCC1, ERCC2, ERCC8, ERF, ESYT1, EVA1A, EWSR1, EXO5, EXOC6, EXOC7, EXOG, EXT1, EXTL1, EXTL2, EZR, FABP5, FAIM, FAM13A, FAM13B, FAM171A1, FAM241A, FAP, FAR2, FBLIM1, FBXL2, FBXO28, FBXO9, FCHSD1, FDX2, FECH, FER, FERMT2, FERRY3, FGF1, FGFR1, FGFR1OP2, FHOD1, FIBIN, FIGNL1, FILIP1L, FJX1, FKBP1A, FLNB, FLNC, FLOT2, FN1, FOXD1, FOXL1, FOXP1, FOXRED2, FRMD4A, FRMD6, FUBP1, FUOM, FUS, FZD7, GADD45GIP1, GAL3ST4, GALE, GALM, GALNT10, GALNT6, GAR1, GAS6, GAS7, GATB, GATC, GATD1, GBP1, GBP2, GBP3, GBP4, GCNT1, GDAP1, GFOD2, GFUS, GGACT, GINS4, GIPC1, GJC1, GLIPR1, GLO1, GLS, GMNC, GNAI2, GNB4, GNG12, GNG2, GNG4, GPR153, GPR183, GRSF1, GSN, GSS, GSTA1, GTF3C6, GTPBP8, HACD1, HACD4, HAS2, HBEGF, HDAC1, HEATR3, HEBP2, HEG1, HENMT1, HFE, HIF1AN, HNMT, HNRNPA3, HNRNPM, HNRNPU, HOMER3, HOXC8, HPRT1, HRAS, HRH1, HSD17B1, HSD17B10, HSPA12A, HSPB1, HYI, IARS1, IFI16, IFI27, IFI27L2, IFI35, IFIT1, IFIT2, IFIT3, IFT22, IFT25, IFT80, IGDCC4, IGFBP3, IKBIP, IL17RC, IL33, IL6ST, ILF3, ILK, ING3, INMT, INPP1, INTS4, INTS9, IPO5, IQCK, IQGAP1, IRAG1, IRF1, IRF9, ISG15, ITGA4, ITGA5, ITGB1BP1, ITGBL1, ITPA, ITPR3, IVD, JCAD, JDP2, JHY, JMJD4, JPT1, JUN, KCNMA1, KCTD10, KCTD9, KHDRBS1, KHDRBS3, KIF26B, KIF3C, KLF12, KLF2, KLF5, KLHL5, KPNB1, KRAS, KRT18, KRT19, KRTAP1-5, L1CAM, LARP6, LASP1, LBH, LCLAT1, LGALS3, LIF, LIMA1, LIMD1, LIMS2, LLGL1, LMCD1, LMNA, LMNB2, LMO7, LOXL1, LOXL4, LRRC17, LRRC49, LRRN4CL, LSM5, LSR, LSS, LXN, LY96, LYRM2, LYSMD2, LZIC, MACF1, MACIR, MAD1L1, MAGED2, MAGOHB, MANSC1, MAP1A, MAP1B, MAP2, MAP3K14, MAP3K20, MAP3K7CL, MAP4, MAP4K5, MAPK12, MAPK13, MAPK3, MAVS, MB21D2, MBOAT2, MCUB, ME1, ME3, MEAK7, MECR, MED7, MEST, MET, METTL2B, METTL6, MFSD1, MGLL, MGMT, MICAL1, MICAL2, MICU2, MILR1, MLH1, MLLT11, MOB3A, MOV10, MPDU1, MPRIP, MPZL3, MR1, MRGPRF, MRPL1, MRPL11, MRPL15, MRPL23, MRPL28, MRPL43, MSMO1, MSN, MSRA, MSRB3, MTA3, MTMR1, MTMR11, MTRF1L, MTUS1, MXRA5, MYADM, MYL12A, MYL6, MYL6B, MYLK, MYO1B, MYO1C, NAALADL1, NACAD, NAV1, NAV3, NCALD, NCBP1, NCBP3, NDRG3, NDST1, NDUFB7, NECAP2, NEDD1, NEDD4L, NEFL, NEFM, NELFCD, NES, NET1, NEXN, NF1, NF2, NFE2L3, NFIX, NFKB1, NFKBIE, NHLRC1, NIBAN1, NIBAN2, NICN1, NIN, NIPSNAP1, NIPSNAP3A, NLRC5, NLRP1, NME4, NMI, NOL9, NOTCH1, NQO1, NREP, NRM, NRXN3, NSD1, NSUN2, NT5C2, NTAN1, NUBPL, NXPE3, OAS3, OAZ2, OBSL1, OGG1, OLFML3, OLR1, OPTN, ORAI2, OSBPL3, OXTR, P2RX4, PAIP1, PAK1, PALLD, PANX1, PAOX, PAPSS1, PARP1, PARP14, PARP3, PARP9, PARVA, PBDC1, PCBP4, PCNX2, PCYT1A, PDCD1LG2, PDCL3, PDE5A, PDE9A, PDGFA, PDGFC, PDGFRL, PDHB, PDLIM2, PDLIM4, PDLIM5, PDLIM7, PDP1, PDSS1, PDZD11, PEAK1, PEAR1, PEX10, PFDN1, PFKFB4, PFN1, PGBD3, PGPEP1, PHB1, PHKB, PHLDA2, PHLDB1, PHLPP2, PHTF1, PHTF2, PIEZO1, PIF1, PIGB, PIGF, PIGM, PIP4K2A, PKD2, PKM, PLA2G4C, PLAAT4, PLCB1, PLEC, PLEKHA4, PLEKHG4, PLIN3, PLPP1, PLPP2, PLS3, PLXNA1, PNPLA4, PODXL, POLR3B, POLR3H, POP1, POSTN, PPHLN1, PPIL1, PPME1, PPP1CA, PPP1R14B, PPP2R3A, PPP3CB, PPP4C, PPP4R1, PRDM8, PRDX6, PREPL, PRICKLE1, PRIM2, PRKAG2, PRMT1, PRMT2, PRMT6, PRMT7, PRR13, PRSS12, PRSS23, PRSS3, PRSS35, PRTFDC1, PSAT1, PSMA1, PSMB10, PSMB7, PSMB9, PSMD2, PSME2, PSME3, PSME4, PSPC1, PSPH, PSTPIP2, PTGFRN, PTMS, PTPRD, PTPRF, PUS7L, PWP1, PXMP2, PXN, PYCARD, QPRT, QTMAN, RAB15, RAB3B, RABEP1, RABGAP1L, RAC1, RAC2, RAD23B, RALB, RALGPS2, RANBP3, RAP1GDS1, RAPH1, RASAL2, RASGRP1, RBBP9, RBCK1, RBM3, RBMS3, RCAN1, RCAN2, RCAN3, RFC2, RFX5, RGS4, RHBDF1, RHBDL2, RHNO1, RHOBTB3, RHOC, RIGI, RITA1, RNF115, RNFT1, ROGDI, RPL35A, RPL39L, RPS14, RRP7A, RSU1, RTN4, RUFY3, RUNX1T1, RWDD3, S100A10, S100A11, S100A13, S100A16, S100A3, S100A4, S1PR1, SAMD9, SAMD9L, SAMHD1, SCD, SCFD1, SCN9A, SDC1, SDC3, SDC4, SEC14L1, SEL1L3, SELENBP1, SELENOW, SEMA3C, SEMA7A, SERAC1, SERP2, SERPINB6, SERPINB8, SERPINB9, SERPINE1, SERPINH1, SERTAD3, SFPQ, SFT2D2, SGCE, SGMS2, SH2B3, SH2D4A, SH3BGRL, SH3BGRL3, SH3BP1, SH3BP2, SH3D19, SHB, SHC1, SHFL, SHKBP1, SHMT2, SHROOM3, SKA2, SLC14A1, SLC16A3, SLC16A4, SLC18B1, SLC25A16, SLC25A43, SLC2A6, SLC35A3, SLC35B4, SLC35D2, SLC36A1, SLC38A5, SLC38A6, SLC5A3, SLC66A3, SLC7A6, SLC9A7, SLFN11, SLIT2, SMAGP, SMARCA1, SMC6, SMTN, SMURF2, SNF8, SNRNP25, SNRNP35, SNRPD1, SNX6, SNX7, SNX8, SOCS1, SOCS5, SP100, SP110, SPATS2L, SPEG, SPMIP4, SPOCD1, SPRYD4, SPTAN1, SPTBN1, SREBF2, SRI, SRR, SRSF1, SRSF2, SRSF3, SRSF6, ST3GAL2, ST6GALNAC5, ST6GALNAC6, ST7L, STARD4, STAT6, STEAP3, STIMATE, STK10, STK17A, STMN1, SUB1, SULF1, SUPT7L, SUSD1, SYNC, SYNCRIP, SYNE1, SYNE3, SYNPO2, SYPL2, SYTL5, TADA3, TAGLN2, TANC1, TBCB, TBCE, TBL1XR1, TBXA2R, TCEA3, TCEAL7, TCF3, TCF7L1, TCF7L2, TDRD7, TEAD2, TEFM, TEK, TENT5B, TENT5C, TES, TET3, TEX261, TFDP1, TGFB1I1, TGFBR2, TGIF2, THBS1, THBS3, THEM4, TINAGL1, TK1, TLE4, TLN1, TMEM106C, TMEM126A, TMEM130, TMEM154, TMEM17, TMEM171, TMEM177, TMEM200A, TMEM220, TMEM234, TMEM237, TMEM44, TMEM52B, TMEM54, TNFRSF19, TNFSF4, TNS1, TNS3, TP53I3, TPD52L1, TPGS2, TPM1, TPM2, TPM4, TPMT, TRA2B, TRAF5, TRAK2, TRAM2, TRAPPC5, TRDMT1, TRERF1, TRHDE, TRIB2, TRIM14, TRIM32, TRIM59, TRIM6, TRIM8, TRIO, TRIOBP, TRIP6, TRNAU1AP, TRNP1, TRNT1, TRO, TRPV2, TSEN15, TSHZ3, TSLIG1, TSPAN17, TSPO, TTC27, TTC28, TTC7B, TTPAL, TUBA1A, TUBA1C, TUBB, TUBB2A, TUBB3, TUBB4B, TUBB6, TUFT1, TWF2, TXNDC17, TXNRD2, UACA, UBA6, UBE2Q1, UCHL1, UCHL3, UFD1, UGCG, UGP2, UHRF1, UROD, UROS, USP13, USP15, USP44, USP54, USP9X, VAMP5, VANGL1, VASP, VCL, VEGFC, VPS29, VPS35L, VPS52, VSIR, VSTM4, WARS1, WDR1, WDR4, WDR41, WDR77, WNK4, WSB1, WTAP, XAF1, YWHAB, YWHAH, YWHAZ, ZBTB46, ZC3H14, ZC3H7B, ZC3HC1, ZDHHC2, ZFHX4, ZHX1, ZMYM4, ZNF135, ZNF154, ZNF280D, ZNF33B, ZNF365, ZNF37A, ZNF436, ZNF439, ZNF469, ZNF480, ZNF512, ZNF562, ZNF594, ZNF605, ZNF655, ZNF69, ZNF780A, ZNF789, ZNRF1, ZSCAN26
